Source: Rummagene, which extracts columns of genes from supplementary tables. Genes are given as human symbols even where the study used another organism, and not in the table's order.

Genes (825): NALF2, TCEAL6, USP51, GRIPAP1, FMR1NB, TENM1, VCX3B, PDZD4, WDR13, RTL4, MID2, RBBP7, CHM, ZNF81, PRR32, BCORL1, ZRSR2, F8A3, TRPC5, KCND1, AWAT1, VCX3A, APOOL, SAGE1, MAGEB10, VCF2, SLC7A3, TIMM17B, MAGEB4, FAAH2, HDX, ZXDA, FUNDC2, RAB40A, BEND2, H2AB3, LPAR4, MAP3K15, PPP1R2C, ARHGEF9, FAM156B, LONRF3, PAGE5, SSX2, TAF1, TRMT2B, APEX2, PNCK, ARSH, XK, HUWE1, H2AB1, KLHL4, RPS6KA3, FAM120C, PHEX, NAP1L2, TBL1X, PQBP1, GPR119, XG, UPRT, NXT2, RBM3, HDAC6, IL1RAPL2, KDM5C, SLC25A14, MORC4, CCNQ, CT47A9, FAM9A, SMIM10L2A, TKTL1, CT83, DGKK, TIMP1, NDUFB11, IL9R, ZXDB, SPANXN1, XKRX, ARAF, GRPR, FHL1, MAGEC1, CENPI, F9, DMRTC1B, BEX5, RPGR, FGF13, VMA21, DUSP21, GAGE2E, ZNF182, THOC2, RPA4, ZIC3, OFD1, GPM6B, PLS3, FAM9B, LANCL3, OTUD6A, GYG2, BRS3, IL13RA1, MAMLD1, PAGE2, EMD, OGT, RAB39B, TMEM31, SATL1, CXorf51A, GABRA3, GABRE, CYSLTR1, PPEF1, TMSB15A, WWC3, FLNA, ANOS1, SPRY3, CCDC160, DCAF12L2, CSAG3, SSX5, OPN1MW3, DMD, TXLNG, ARMCX1, MAGEB1, CD40LG, P2RY10, TSR2, RPS4X, CT45A2, PCSK1N, ITIH6, AKAP4, CTPS2, SH3BGRL, MAP7D3, POU3F4, RAP2C, ASMT, AMELX, MAGEA2, TCEAL1, PIN4, GLOD5, HTATSF1, RAB33A, NXF3, MAGEB16, OTC, CD99L2, MORF4L2, PPP2R3B, SERPINA7, DRP2, MMGT1, ZNF449, TEX28, PLP1, GAB3, USP26, GAGE2A, PAGE1, RTL8A, DLG3, NAA10, ELK1, MID1IP1, ALG13, COX7B, SPANXN2, NUP62CL, CITED1, FAM47B, MAGEB3, MSL3, PRKX, FATE1, POF1B, PJA1, XPNPEP2, OR13H1, FAM9C, DCAF8L2, SCML1, RBMXL3, RPL36A, VCX, SRPX, DDX3X, SLC9A7, ATP1B4, BRWD3, HDAC8, FAM156A, ZMYM3, SRPX2, VEGFD, FAM47C, MXRA5, SPANXN5, HSFX4, GPC4, CT45A1, PTCHD1, MSN, ARMCX4, FAM47A, NYX, ZNF674, MTCP1, ZMAT1, CASK, USP11, KDM6A, KIAA1210, NLGN3, SPACA5B, RADX, TCEANC, UBL4A, ARHGAP36, HCFC1, CXorf38, MAGEA10, GDPD2, TRO, HSFX3, NCBP2L, RPL39, IKBKG, CAPN6, BEX2, PAGE2B, ZNF630, STS, CHIC1, NAP1L3, PAGE4, MAGEB18, ARSD, P2RY4, DCX, EDA, ITGB1BP2, SPIN3, HMGB3, DIAPH2, SLC6A14, PSMD10, PIGA, MPP1, CTAG1B, CTAG2, ACSL4, SASH3, CNGA2, WAS, MAGEC3, IRS4, CFAP47, TENT5D, TASL, CT47A7, IL2RG, TSPYL2, MBTPS2, NDUFA1, ZDHHC15, GDI1, MOSPD2, UBE2A, CT45A5, SSX4, UXT, HMGN5, TCP11X2, ZC3H12B, SPIN4, XAGE5, CENPVL3, NRK, ERAS, CXorf49, CLCN5, ZNF280C, NONO, IGBP1, FRMPD4, SMIM10L2B, SRPK3, CT47A2, CT47A4, MID1, ENOX2, AMMECR1, XAGE1A, CT45A6, PCYT1B, ADGRG4, GPC3, COL4A5, CCDC120, SPANXN3, TMLHE, CLCN4, KLHL15, GPR174, RAB9B, PNMA6E, TMEM187, ARHGAP6, HPRT1, GAGE12D, GK, ABCD1, EZHIP, ARHGAP4, PGRMC1, SLC9A6, EIF1AX, TCEAL5, NOX1, MAGEA6, ZNF75D, TEX13D, MAGEB2, DNAAF6, ACE2, NHSL2, WDR45, ALAS2, UBQLN2, CSTF2, KLHL34, RP2, TMSB4X, FUNDC1, CT47A5, MAGEA9B, PCDH19, SPANXA1, FOXR2, TRPC5OS, IQSEC2, GEMIN8, XIAP, MAGEB17, DNASE1L1, ATP7A, CSAG2, SCML2, OTUD5, BEX1, FMR1, TCP11X1, MAGED4B, MTM1, SH2D1A, CRLF2, KCNE5, TSPAN7, TFDP3, EOLA1, IRAK1, SYP, SSX7, RBM10, EOLA2, RS1, LAGE3, MTMR8, ATP6AP1, PASD1, GPR34, BCLAF3, DYNLT3, CT55, GTPBP6, PPP4R3C, GAGE10, ESX1, TMEM35A, CPXCR1, H2AP, FRMPD3, ATXN3L, SMIM9, CT47A10, VSIG4, PABPC5, RTL8C, CSAG1, MAOB, ABCB7, GRIA3, SSX3, MED14, NBDY, GAGE12B, LAMP2, CMC4, TEX11, GAGE12F, HS6ST2, USP27X, CTAG1A, SLITRK4, MAP7D2, SPANXN4, PHKA1, SUV39H1, TEX13C, CLTRN, CT47A1, CT45A9, TIMM8A, TCEAL2, PGAM4, CT47A6, PUDP, RTL3, SMPX, PRAF2, SHROOM2, PLXNA3, MOSPD1, MAGEA3, PNMA6F, MAGT1, BMP15, VSIG1, BCAP31, HEPH, SMIM10, ZCCHC13, COL4A6, AP1S2, LAS1L, RHOXF1, SMARCA1, GPR173, PNMA5, CETN2, CHRDL1, ZFP92, SLC25A6, P2RY8, ARMCX3, STARD8, RAB40AL, RBM41, SPIN2B, ETDA, PRPS1, TBC1D25, PORCN, NLRP2B, CXorf65, ZNF711, GATA1, INTS6L, CT45A8, MAGEA1, ARMCX2, MAGED2, FGD1, GAGE13, ATRX, RIPPLY1, NUDT10, PHF6, SLC6A8, SEPTIN6, TLR8, SOX3, RLIM, BEX4, GAGE12G, PWWP3B, ARSF, FAM236B, GAGE12J, RNF113A, MPC1L, ZCCHC12, STAG2, H2AB2, AVPR2, MAGED4, YIPF6, PIR, NUDT11, UBE2NL, TCEAL7, SPANXB1, AMER1, RIBC1, CT45A7, RAI2, SPACA5, RENBP, GPRASP1, MAGEA12, TAF7L, MAGEB5, PNMA3, MAGEC2, ARHGEF6, FAM199X, EFHC2, PLXNB3, LDOC1, CHST7, GCNA, WDR44, PNPLA4, RTL8B, ZNF41, EGFL6, LRCH2, CDX4, MAGEA2B, PABPC1L2B, TCEAL8, XAGE2, GUCY2F, HSFX2, BRCC3, MAGEB6, SLITRK2, CCDC22, WNK3, H2BW2, NEXMIF, CACNA1F, RPS6KA6, POLA1, FAM133A, ASMTL, MAGEA11, L1CAM, MAGEA8, SLC25A5, CYBB, ARL13A, CT45A3, SLC25A53, PAK3, GLUD2, ASB9, KRABD4, ZNF275, AIFM1, ARSL, HSD17B10, ERCC6L, FAM236D, CXCR3, MAGED1, NSDHL, ACTRT1, AKAP14, DCAF12L1, MAGEA4, UBA1, PIM2, EFNB1, ZNF185, KLHL13, NR0B1, LHFPL1, REPS2, FTSJ1, TEX13A, OPN1MW2, CD99, BEX3, NHS, GAGE12C, H2BW1, PDK3, SNX12, PRPS2, GJB1, RTL9, FRMD7, ELF4, RBMX, FOXP3, RBMX2, TLR7, TCEAL3, TSC22D3, NXF2B, PRDX4, F8, TRAPPC2, VBP1, CFP, ZCCHC18, MTMR1, CT47A3, MED12, IL3RA, LUZP4, GAGE12H, TGIF2LX, IDH3G, RHOXF2, NKRF, CUL4B, UPF3B, CLDN2, HNRNPH2, AR, MCTS1, PRICKLE3, SSR4, STEEP1, CSF2RA, CA5B, GPRASP2, TCEAL4, ATP6AP2, PLAC1, XAGE1B, FAM236C, PPP1R3F, TSPAN6, DKC1, EBP, FOXO4, RHOXF2B, ITM2A, SLC16A2, AWAT2, SPANXD, GPR82, SYN1, DDX53, SSX2B, GPKOW, CYLC1, DUSP9, SSX4B, ETDC, PBDC1, SYTL5, F8A2, CNKSR2, DCAF8L1, IDS, TEX13B, TFE3, NDP, PNMA6A, OPN1MW, EDA2R, GNL3L, AFF2, NLGN4X, TBC1D8B, ATP2B3, SLC25A43, TMSB15B, RNF128, TREX2, MECP2, C1GALT1C1, SHOX, GAGE12E, HSFX1, BMX, RAB41, CXorf66, CXorf51B, S100G, ATG4A, SSX1, ARR3, CT45A10, FAM3A, MCF2, RAB9A, TMEM47, AGTR2, KIF4A, ZBTB33, RTL5, CENPVL1, ADGRG2, ATP11C, BCOR, PLCXD1, CDKL5, TAB3, ZC4H2, SMC1A, GSPT2, PRRG3, CCNB3, SLC38A5, SOWAHD, PFKFB1, PDHA1, ASB11, APLN, OPHN1, SAT1, ZDHHC9, SYTL4, NXF2, GPR143, DOCK11, SLC35A2, MAOA, CT47A8, SHROOM4, SPANXA2, GPR101, ACOT9, EIF2S3, HCCS, RPL10, FTHL17, DMRTC1, TMEM185A, TNMD, PLP2, PHKA2, SLC10A3, PDZD11, USP9X, SPIN2A, KLF8, ZNF157, ARMCX5, ZFX, SPANXC, XAGE3, VCX2, FANCB, UTP14A, PGK1, BGN, IL13RA2, SMS, RRAGB, CT47B1, DACH2, TMEM164, CDK16, FGF16, PHF8, ASB12, F8A1, OCRL, HAUS7, GAGE1, OPN1LW, GPRASP3, PABIR3, DGAT2L6, VAMP7, MAGEA9, G6PD, GABRQ, CXorf58, CLDN34, NKAP, MAGEE1, PABPC1L2A, SYAP1, MAGEE2, CT47A11, FAM50A, ARX, FAM236A, ETDB, RGN, GPR50, TBX22, JADE3, ARMCX6, PRRG1, MBNL3, SH3KBP1, IGSF1, DHRSX, CBLL2, GLRA2, APOO, TCEAL9, MAGEH1, CT47A12, PABIR2, CLIC2, AKAP17A, TAF9B, AMOT, ZBED1, DIPK2B, GLA, YY2, VGLL1, CXorf49B, MAGIX, TMEM255A, SERTM2, CENPVL2, STK26, PCDH11X, HTR2C, BTK, IL1RAPL1, PAGE3
Column: 41467_2022_34264_MOESM6_ESM.xlsx-3b-d-Figure_3b-d; 41467_2022_34264_MOESM6_ESM.xlsx-3e-Figure_3e; 41467_2022_34264_MOESM6_ESM.xlsx-4d-Figure_4d; 41467_2022_34264_MOESM6_ESM.xlsx-S2b-Supplementary_Figure_2b; 41467_2022_34264_MOESM6_ESM.xlsx-S7c-Supplementary_Figure_7c; and 1 more
Caption: with at least one monogenic disorder (referred to as ‘disorder genes’) in OMIM (Fig. **1**)  Supplementary Data 1-11

Genes (595): AGTR2, RRAGB, ASB12, ZBED1, SPANXN3, FAM9A, CXorf66, YIPF6, SRPK3, VSIG4, PGRMC1, RAP2C, SSX3, GAGE2E, CENPI, MPP1, BRS3, SLC38A5, TCEAL3, XAGE3, NUDT11, IL13RA2, CSTF2, BEX4, CT47A11, BMX, CTAG1A, ACTRT1, MAGEH1, CT47A4, SMIM10L2B, GLOD5, MED14, DCAF12L1, CYLC1, BEX3, ARSD, TAF7L, NAP1L3, PCDH11X, IL3RA, SOWAHD, GABRA3, TENM1, RHOXF1, CT55, VSIG1, FAM120C, TSC22D3, ZNF449, ZRSR2, CT45A9, MAGEA6, CMC4, ESX1, GCNA, DOCK11, PSMD10, FAM199X, CT47A10, MAGEB3, MAGEB5, RPL39, USP11, GEMIN8, PAGE5, RIPPLY1, PCSK1N, PBDC1, BEX1, KRABD4, OPN1MW2, CCNB3, TMEM31, ARMCX2, S100G, DDX53, EDA2R, SUV39H1, PABIR2, EOLA1, DCAF12L2, CETN2, ZNF41, DGKK, GAGE12D, VAMP7, LONRF3, AWAT2, P2RY10, KLHL34, TIMM17B, TMEM164, EFHC2, FMR1NB, F8A3, RTL8C, TCEAL5, MTCP1, LHFPL1, DCAF8L2, SERTM2, CA5B, IDH3G, FAM47B, VCF2, SLC6A14, PPP2R3B, DMRTC1, OPN1MW3, ETDA, MAGEE1, AWAT1, TMEM187, SNX12, MAP7D3, GAGE10, HDX, SSX4, SSX7, HMGN5, CXorf51A, ACOT9, MTMR8, DYNLT3, H2AB3, ARMCX1, GAGE12G, NHSL2, MAGEA11, XAGE5, SPIN2B, FAM47C, ASB9, ZC3H12B, CENPVL2, SYAP1, GLRA2, APEX2, EZHIP, CXorf49, KLHL13, SAGE1, CAPN6, RTL9, RTL4, GPRASP3, FAM133A, ERAS, SLC25A53, ELK1, FOXR2, CT47A3, PRRG1, SPANXN1, MAGEC2, TCEAL7, CPXCR1, UXT, TCEAL8, RHOXF2B, TREX2, CITED1, DMRTC1B, MBNL3, FUNDC2, RPL36A, TXLNG, IL1RAPL2, CLDN2, USP51, PAGE1, CSAG1, FRMPD3, SLC10A3, TRO, H2BW2, SPACA5B, GPR119, ZDHHC15, XAGE1B, ARMCX5, MPC1L, CDX4, UPRT, SPANXD, IRAK1, ZCCHC12, FAM156A, PRDX4, PPP4R3C, PIN4, MAGEC3, PWWP3B, CT47A1, CHIC1, SMIM9, NUP62CL, UBL4A, ITM2A, PDZD11, KLHL4, ARAF, ASMTL, CD99, PNMA6F, CSAG3, VCX3A, CRLF2, GAGE1, AMOT, FAM236B, TASL, PLCXD1, PRR32, CTPS2, PIR, GAGE12J, WDR13, BRCC3, SSX5, ARHGEF6, CT83, EOLA2, RGN, FAM156B, GYG2, P2RY8, PABIR3, AKAP17A, LDOC1, CNGA2, TLR8, VCX2, SSX4B, ADGRG4, NLRP2B, CXorf65, CHST7, RTL8B, STK26, CXorf51B, H2BW1, SPANXN5, MAGED1, TMEM185A, CENPVL1, SMARCA1, WWC3, SMIM10, HSFX4, RPS4X, HTATSF1, ZNF674, GTPBP6, TAF9B, RIBC1, LUZP4, CT45A3, PABPC5, FAM236C, KIAA1210, GPKOW, ITGB1BP2, MORF4L2, FATE1, RAB41, H2AB2, DIPK2B, ARMCX3, CT45A6, ARMCX6, NRK, NXT2, MAGEA9B, PAGE3, CXorf58, SLC25A43, MAGEB1, TBC1D25, LANCL3, ATG4A, GAGE2A, SAT1, PPEF1, CTAG2, REPS2, SMIM10L2A, MAGEB4, VGLL1, MCF2, PAGE2, GPR34, SPANXN2, GDPD2, SLC25A14, SYTL4, RAB40AL, SH3BGRL, BCLAF3, XG, ZNF630, PIM2, PLAC1, PNMA6A, TMEM47, VCX3B, MAGEB16, ZMAT1, DRP2, CCDC120, GRPR, SLC25A6, SLITRK2, MAGIX, BEND2, TEX13D, TNMD, MAGEA2B, ENOX2, CT47A9, ITIH6, SPACA5, MAGEA4, FUNDC1, ARSF, PRAF2, MAGEB17, CT47A5, NAP1L2, SLITRK4, MAP7D2, MXRA5, AKAP4, MAGEB2, VBP1, ARHGAP4, GSPT2, GPR174, MAGEC1, TEX13B, GUCY2F, GRIPAP1, ASMT, EIF1AX, RBM3, XAGE1A, PJA1, HAUS7, ZFX, CD99L2, CT45A7, KLF8, TCEAL4, SPANXN4, RAB9B, PRICKLE3, STARD8, YY2, PRKX, GAGE13, FAM236A, TEX13A, NCBP2L, CT45A1, NXF2, CXorf49B, GPM6B, MAGEA2, MOSPD1, DHRSX, FAM3A, MAGEA1, RPS6KA6, CT45A8, SSX2B, NOX1, MMGT1, DUSP21, TCP11X1, MAP3K15, CSAG2, RBM41, PFKFB1, TEX28, ZNF81, RAI2, FAM236D, PGAM4, TCEAL1, ZMYM3, UBE2NL, MAGED4, SPANXB1, CT45A5, FAM9C, SRPX, GABRE, SPIN3, TGIF2LX, MAGEA8, TMEM35A, OR13H1, TMSB15B, RAB9A, GABRQ, PLXNB3, ZXDA, CT47A6, CFAP47, SPIN2A, SLC7A3, ZNF275, MORC4, PNMA5, ASB11, HTR2C, CXCR3, PPP1R3F, TKTL1, SCML1, GPR50, ZFP92, ATXN3L, FGF13, HSFX3, GAGE12C, SPANXC, TMSB15A, CTAG1B, CT45A10, SLC25A5, PABPC1L2B, HSFX2, MOSPD2, EGFL6, TIMP1, FAM47A, RTL5, PNMA3, PLXNA3, PDZD4, ZNF157, MID1IP1, PCYT1B, NALF2, PNMA6E, ELF4, APOOL, DUSP9, RNF128, AKAP14, RBBP7, ZNF182, MAOB, TMEM255A, GPR82, ZNF280C, TENT5D, GAGE12F, CT47B1, IL9R, BEX5, FAM9B, PASD1, XKRX, GAB3, TMSB4X, PNCK, INTS6L, ARHGAP6, F8A1, TRPC5, ZNF185, CT45A2, MAGEB6, MAGEA10, USP26, HEPH, APLN, TAB3, TRMT2B, VEGFD, BEX2, SHROOM2, HSFX1, TEX13C, FOXO4, MAGEA12, SYTL5, ARMCX4, PLP2, CT47A7, LRCH2, ZNF75D, ZXDB, GPRASP1, ACE2, H2AP, MAGEE2, OTUD5, ETDC, TFDP3, DNASE1L1, NBDY, TCEAL6, CT47A8, PRPS2, CCDC160, RTL8A, CLDN34, SCML2, ERCC6L, RAB33A, MCTS1, F8A2, NXF2B, SPANXA1, ZCCHC13, PABPC1L2A, KCNE5, RPA4, APOO, DCAF8L1, ZBTB33, PPP1R2C, ETDB, TCEAL9, PAGE4, SASH3, KCND1, CBLL2, H2AB1, RBMXL3, TCEAL2, ARL13A, DACH2, SPIN4, WDR44, TCEANC, FAAH2, P2RY4, RHOXF2, SATL1, IL13RA1, FTHL17, GAGE12E, GPR173, VCX, MAGEB18, JADE3, MAGEA9, ARHGAP36, CT47A12, GAGE12B, ARSH, MTMR1, ZCCHC18, PAGE2B, LPAR4, CDK16, UTP14A, MAGED4B, DGAT2L6, ATP1B4, MAGEB10, XAGE2, GNL3L, NXF3, CXorf38, PNPLA4, CT47A2, RENBP, CLTRN, PRRG3, SPRY3, TRPC5OS, RAB40A, TCP11X2, SEPTIN6, NUDT10, WNK3, MAGEA3, CYSLTR1, SPANXA2, RTL3, RBMX2, TSPAN6, TSPYL2, OTUD6A, CENPVL3, NKRF, PUDP, GAGE12H, RADX
Column: 41467_2022_34264_MOESM6_ESM.xlsx-4c-Figure_4c; 41467_2022_34264_MOESM6_ESM.xlsx-S9ab-Supplementary_Figure_9ab

Genes (583): ESX1, SASH3, PLXNA3, DGAT2L6, MAGEB6, TXLNG, DCAF12L1, ETDA, CLTRN, INTS6L, VSIG4, PIN4, TCEANC, MAGEB3, BEX3, TENT5D, ITGB1BP2, PRPS2, LHFPL1, RTL8B, MAP7D3, GPM6B, CT47A12, SPIN3, NAP1L3, PRDX4, WDR44, HSFX3, TCP11X2, FAM3A, APLN, CT55, DHRSX, EZHIP, PNMA3, CTAG1B, SPANXN1, TCEAL8, ZNF185, PPP4R3C, IL9R, SMIM10, ARMCX5, TCP11X1, EIF1AX, ZNF630, GYG2, ARMCX6, LANCL3, SNX12, YY2, GAGE1, DMRTC1, ELK1, MED14, RAB41, SPRY3, MTMR1, EDA2R, SPANXN4, NXF2, HMGN5, KLF8, ZFP92, CXorf38, EOLA1, GRPR, FAM47A, SPANXN5, ADGRG4, SSX3, RTL8C, PDZD11, ARSD, GLRA2, CXorf51B, MAGEA9B, TRMT2B, MOSPD1, GABRQ, MCTS1, HSFX2, ERCC6L, ARSH, RPA4, ZNF674, RBMX2, TEX13B, VCX2, ZMAT1, CYLC1, MAGEA3, PGRMC1, PJA1, USP26, DUSP9, GPRASP3, MAGEB18, TCEAL5, GPR34, DCAF8L2, ELF4, USP51, OTUD5, CXorf51A, MAGEA1, ETDC, PSMD10, PIM2, TSPAN6, VCX3A, FTHL17, SH3BGRL, RBBP7, SPIN2B, CT47A7, TEX13A, PRRG1, ZCCHC13, PPEF1, ERAS, ITIH6, VAMP7, MAOB, PRRG3, SLC7A3, CNGA2, CXCR3, FAM236B, HEPH, FAM236C, ARHGAP36, MTMR8, RBM41, RBMXL3, CENPVL3, PNMA5, SEPTIN6, LUZP4, SMIM10L2A, CT47A8, ZBTB33, MAGEC3, CPXCR1, ARAF, STK26, CT47A5, GABRE, FAM156A, PABPC1L2A, ZDHHC15, MOSPD2, CT47A9, ZNF275, MAGEE2, ACTRT1, FAM47B, ARMCX2, HSFX1, CT45A3, DNASE1L1, FAM236A, RIPPLY1, SLC25A6, TMEM185A, F8A1, TCEAL6, P2RY8, CTAG2, PABPC5, CT47A2, DOCK11, TASL, SLITRK4, FAM47C, AWAT1, CITED1, PUDP, MAGEB1, HDX, F8A2, RTL4, CSAG3, MAGED4B, FAM9C, MAGEA11, MID1IP1, CLDN34, SMIM10L2B, TENM1, RENBP, UBL4A, CRLF2, CENPVL1, RTL3, MORC4, XAGE3, RGN, CAPN6, FRMPD3, SYTL5, PAGE2, CYSLTR1, MAP7D2, CT47A3, ASMT, CBLL2, BEX2, AKAP4, CT47A10, MAGEH1, H2AB3, BMX, RADX, TCEAL7, SAGE1, CHST7, KLHL34, OPN1MW3, MAP3K15, MPP1, SPANXN3, IL3RA, ARMCX3, PLP2, ACOT9, HSFX4, CXorf66, SYTL4, LONRF3, ZRSR2, DIPK2B, TMEM255A, SMIM9, OTUD6A, SLC6A14, WWC3, RAB40A, GAGE12B, TMEM164, GAGE12J, CD99, TCEAL2, AGTR2, CSTF2, PPP2R3B, NALF2, NLRP2B, H2AB2, ATG4A, DMRTC1B, TNMD, PNCK, SPANXD, SCML2, CDX4, ZFX, MAGEB4, KLHL13, UPRT, NUDT11, MAGEA4, WNK3, RBM3, ZXDA, BRCC3, TRPC5OS, PNMA6A, MAGEA8, PPP1R2C, FMR1NB, CT45A5, CDK16, PBDC1, DCAF12L2, CCNB3, IDH3G, PCYT1B, UXT, TGIF2LX, HTATSF1, SSX2B, SHROOM2, H2BW2, RPL36A, PABIR2, CXorf65, BEX1, ZC3H12B, TMEM31, RPS4X, GPR174, SSX5, H2BW1, USP11, SPACA5B, PNMA6F, XKRX, NKRF, GSPT2, PWWP3B, CTPS2, GAGE2E, RPS6KA6, APEX2, CSAG1, MAGEC2, MAGEA12, GAGE12F, TMSB15A, CT47A6, PNMA6E, CXorf49B, MAGEA6, FUNDC1, AWAT2, TEX13D, IL13RA1, AKAP14, TCEAL9, MMGT1, PRAF2, PIR, CT45A2, NXT2, TKTL1, GRIPAP1, CETN2, CENPI, BEND2, GEMIN8, CCDC160, KCNE5, NHSL2, ASMTL, KIAA1210, SUV39H1, MBNL3, TSC22D3, MAGEB17, ENOX2, KRABD4, ARHGAP4, LPAR4, MAGEA2B, TAB3, RHOXF2, PRKX, NXF3, IL1RAPL2, SPANXC, GLOD5, SRPX, OR13H1, TRPC5, SLC25A53, MAGED4, MAGEA9, BCLAF3, PAGE3, DCAF8L1, NCBP2L, PAGE2B, MAGEA2, MAGEB5, H2AB1, CT45A6, RHOXF2B, SPIN4, PPP1R3F, HTR2C, ARMCX1, FUNDC2, CHIC1, SPACA5, FAM120C, TCEAL1, SSX4, FAM199X, VBP1, ASB9, RRAGB, TAF9B, MAGEE1, RNF128, MAGEC1, RAB9A, CT47A4, GAGE10, TMEM187, ARSF, MAGEB16, ZNF75D, S100G, FAM9A, KLHL4, NAP1L2, P2RY4, CLDN2, CXorf58, TSPYL2, VCX, PLCXD1, ETDB, CENPVL2, GAGE12G, TAF7L, SATL1, PRICKLE3, KCND1, ZNF41, RAP2C, PLXNB3, NUP62CL, SMARCA1, MXRA5, TMSB15B, SLC25A14, ZCCHC18, FOXR2, F8A3, FGF13, FAM9B, VCX3B, TEX13C, DACH2, FAM133A, CT83, XAGE2, MTCP1, SPANXB1, PDZD4, PAGE1, GPKOW, TBC1D25, SSX7, GUCY2F, SSX4B, GPR173, MAGEB2, TFDP3, APOOL, YIPF6, ATP1B4, LRCH2, RAB33A, GAGE12H, CT45A10, FOXO4, ARL13A, SPANXN2, PCDH11X, RTL5, PASD1, SLC38A5, ARHGEF6, SAT1, GAB3, SLC25A5, SPANXA1, REPS2, TIMP1, TEX28, SLC10A3, NOX1, ZBED1, PGAM4, TCEAL3, MAGEA10, EOLA2, DUSP21, RAI2, PCSK1N, ASB12, DDX53, IL13RA2, GAGE12D, CMC4, CXorf49, PABIR3, FATE1, NRK, TMEM35A, EFHC2, CCDC120, JADE3, BEX4, PRR32, TRO, NUDT10, ZMYM3, CA5B, PLAC1, CT45A1, CD99L2, TCEAL4, DRP2, CT47B1, RTL8A, TMSB4X, P2RY10, ZCCHC12, ACE2, PAGE4, CT47A11, VSIG1, SLITRK2, CT45A7, MCF2, SERTM2, GAGE12C, CT45A8, CTAG1A, GPR50, SLC25A43, XG, CT47A1, WDR13, ZNF280C, MORF4L2, GAGE12E, ZNF157, FAAH2, ITM2A, FAM156B, UTP14A, PABPC1L2B, TIMM17B, STARD8, ARHGAP6, H2AP, BEX5, SPANXA2, GDPD2, ASB11, OPN1MW2, RAB9B, GPR82, ZNF81, HAUS7, MAGED1, RPL39, XAGE5, PNPLA4, MAGEB10, TREX2, VEGFD, CT45A9, GAGE13, GNL3L, LDOC1, PFKFB1, RAB40AL, APOO, SOWAHD, VCF2, GPR119, DYNLT3, CSAG2, TMEM47, PAGE5, NXF2B, AKAP17A, SRPK3, BRS3, FAM236D, RHOXF1, DGKK, GAGE2A, IRAK1, GTPBP6, XAGE1A, ATXN3L, SPIN2A, SYAP1, VGLL1, GPRASP1, ZXDB, AMOT, MAGIX, MPC1L, EGFL6, XAGE1B
Column: 41467_2022_34264_MOESM6_ESM.xlsx-6bc-Figure_6bc; 41467_2022_34264_MOESM6_ESM.xlsx-S9c-f-Supplementary_Figure_9c-f

Genes (138): MORC4, RENBP, PJA1, MTMR1, GABRQ, ITIH6, SEPTIN6, RHOXF1, ZNF81, ZNF674, FAM120C, ZNF41, MAOB, CPXCR1, PRRG3, ZFX, CCNB3, CRLF2, MAGIX, ARHGAP36, MAGEB2, TSC22D3, CTPS2, KCNE5, PRRG1, MAGEB1, ADGRG4, EDA2R, TENM1, SMARCA1, WNK3, PIN4, AWAT2, SLC7A3, MAGEE2, SPRY3, ACOT9, ZCCHC12, MAP7D3, RAB40AL, PUDP, GSPT2, OTUD5, MAP3K15, INTS6L, FGF13, ARSF, RIPPLY1, ACE2, KLHL34, PRICKLE3, FAM47A, ARHGAP6, DDX53, AKAP4, WDR13, AKAP17A, ARHGEF6, CFAP47, SYTL5, GAB3, NRK, TREX2, CDK16, PGRMC1, PLXNA3, GABRE, ZMYM3, MMGT1, IRAK1, PRDX4, ESX1, MAGEA11, MTMR8, BRCC3, P2RY8, KLF8, SHROOM2, CXorf58, IL1RAPL2, SYTL4, CMC4, MAGEC3, ASB12, SYAP1, AGTR2, DHRSX, TLR8, PLXNB3, TKTL1, UTP14A, CLTRN, MBNL3, ASMT, DRP2, APOO, KCND1, TAF7L, ELK1, RGN, KRABD4, FOXR2, SLC25A53, ATXN3L, WWC3, FAAH2, ZDHHC15, ASMTL, HAUS7, PABPC5, PASD1, ENOX2, PLCXD1, MAGEC1, MAGED1, CD99, XKRX, FAM47B, P2RY4, VSIG4, IL3RA, MAGEB10, STARD8, KLHL4, GPRASP1, ZNF157, RTL9, MXRA5, DOCK11, GABRA3, GLRA2, PSMD10, CD99L2, TCEAL3, PCDH11X, VAMP7, SLC25A6, CSTF2
Column: 41467_2022_34264_MOESM6_ESM.xlsx-6d-Figure_6d

Genes (737): PHKA1, ARMCX2, LANCL3, CLCN4, EIF1AX, DNASE1L1, SMIM10L2B, MAGED4B, AMMECR1, GPR82, ADGRG4, IGSF1, NRK, RAB33A, SEPTIN6, ALAS2, ETDA, MAGEB6, OPN1MW2, ZIC3, MAGEB10, FAM9B, USP51, TMEM185A, DDX3X, PPP1R3F, SYAP1, SCML1, AMER1, GAGE12H, CSF2RA, REPS2, TCP11X2, PGK1, SHROOM2, RBM3, P2RY4, BMP15, ARSL, NOX1, BRCC3, ZCCHC12, FOXP3, TENM1, ZDHHC9, EFHC2, AVPR2, SPANXB1, EIF2S3, HDAC6, FTHL17, CT47A7, PHF8, IL9R, BEX5, CDK16, SPIN3, IL2RG, SUV39H1, TMSB15B, IL1RAPL2, ADGRG2, CT47A11, CT45A8, SPIN4, PHEX, SH3BGRL, BCAP31, FOXO4, CSAG3, PDK3, IL13RA2, MAGEB16, AIFM1, TCEAL5, CYSLTR1, TRO, MMGT1, ERCC6L, HNRNPH2, ASB11, ZNF711, TBX22, XAGE2, IKBKG, TCEAL2, TENT5D, SMC1A, CT45A2, VCX3A, ATXN3L, PAGE3, MAGEE1, PPP4R3C, ZCCHC13, CENPVL1, PLXNA3, CXorf49B, PLCXD1, DCAF12L1, PNMA6E, XIAP, GPR101, SHROOM4, GPR50, RIPPLY1, PDZD4, GK, YIPF6, FHL1, ZXDA, RBBP7, RLIM, SSX2B, GPC4, ZXDB, STK26, NAP1L2, HDX, GAGE12E, VEGFD, JADE3, APOO, ARAF, TEX28, TSPAN7, GAGE12D, RBM41, MID2, XPNPEP2, VAMP7, FAM236B, MAGEB18, HPRT1, SATL1, CDKL5, MAGEA9, PNCK, RAI2, SMARCA1, BGN, CYBB, FAM236D, ZRSR2, CT45A9, SPANXA2, PQBP1, PLP1, SRPX, G6PD, FGD1, NXF2, AR, PDZD11, PAK3, PNMA3, TFE3, ITIH6, RPS6KA3, EBP, LPAR4, IRS4, PCYT1B, CUL4B, GATA1, NAA10, HS6ST2, TIMP1, SYN1, ATP1B4, SPANXN1, SSX2, FRMPD3, IDH3G, GJB1, FAM120C, PABPC1L2A, SPANXD, GAGE2A, SNX12, SPIN2A, P2RY10, DIPK2B, GABRA3, HSFX2, EGFL6, EOLA1, NSDHL, WAS, SAGE1, SLC9A6, RPA4, CT55, DOCK11, TCEAL4, DUSP9, CT45A1, PSMD10, TCEAL3, HSFX3, RRAGB, GLOD5, HSD17B10, FAM236A, DCAF12L2, BEX3, SCML2, ZNF449, SSX3, NXT2, FUNDC2, FAM47A, NUDT10, PASD1, GRIA3, GLUD2, GPRASP2, ACTRT1, ITGB1BP2, EFNB1, MECP2, PRAF2, ARSF, TCEAL9, MAOA, F8A3, H2AB3, PTCHD1, MAGEA3, CACNA1F, GPR174, DUSP21, PABPC5, GPR173, BRWD3, HSFX4, GPR119, FUNDC1, TAF9B, PNPLA4, RBMX, MAGEB1, BEND2, NXF3, RHOXF2B, TRPC5, PCDH11X, SPANXN3, ZNF280C, ATP2B3, GPM6B, TMEM47, IL1RAPL1, MAGEA11, GPRASP1, MID1IP1, PRRG3, SSX4B, RPL10, NONO, LAMP2, MAGEC3, FAM156A, TRMT2B, SPANXA1, MAGEA1, RBMX2, ARHGAP4, DDX53, RBMXL3, DGAT2L6, NYX, ATRX, GPRASP3, CETN2, PRPS2, CT47B1, MID1, SPANXC, TAB3, KLHL4, ARHGEF9, SAT1, DACH2, SLC6A8, RNF128, MAGEB3, GYG2, SSX1, AP1S2, IDS, COL4A6, ZNF81, PPP1R2C, VCX3B, ZDHHC15, PNMA6F, MAGEA10, MAGEA9B, SMIM10L2A, CYLC1, F8, DIAPH2, MAGEH1, KDM5C, WNK3, SERPINA7, LONRF3, IL13RA1, MAGEE2, RTL8B, CHRDL1, AKAP4, LRCH2, PLXNB3, HMGB3, SMIM10, ACSL4, PHKA2, MPC1L, OR13H1, SYP, RIBC1, BEX2, AFF2, NLGN3, TBC1D8B, GAGE1, ELK1, SPANXN5, CSTF2, POLA1, NKRF, CT47A3, TCEAL8, OTC, UBQLN2, TXLNG, IGBP1, COX7B, SYTL4, CXCR3, CTAG2, NKAP, RAB40A, TCEANC, H2AB2, GAGE10, CT45A10, MAGEA6, RNF113A, GPC3, CT45A7, FOXR2, SPACA5, ACE2, RHOXF1, PIM2, ARMCX6, TIMM17B, NALF2, ASMTL, ENOX2, H2BW1, PAGE4, CTAG1B, SMS, FAM47B, RBM10, XK, MORF4L2, AGTR2, KCND1, CENPVL2, KLHL15, TSPAN6, ZNF41, TSPYL2, MAGEA12, ZCCHC18, ARHGAP6, OGT, NEXMIF, RAB40AL, GLRA2, KLHL13, CCNQ, BMX, ARHGAP36, PRPS1, SASH3, USP26, RPS6KA6, H2AB1, BCLAF3, CXorf51B, GPR34, PLS3, PLP2, PNMA5, XAGE3, CTAG1A, CT47A5, SLC35A2, BCOR, TLR8, MAGEB4, IQSEC2, ARHGEF6, SLC25A6, DCAF8L2, SLC25A14, XAGE5, VGLL1, RAB39B, CD99, XAGE1B, CFAP47, GAGE13, CT47A12, LDOC1, DMD, TNMD, MAGED4, KIAA1210, TCP11X1, SLC10A3, ARMCX1, SLC7A3, TREX2, FAM9A, GAGE12B, USP9X, CLIC2, CNKSR2, FAM9C, SH2D1A, SLC25A53, FTSJ1, TEX13D, MAGEA8, SPANXN2, GAGE12F, DRP2, ZNF185, SLC6A14, SLC25A5, PWWP3B, RPL39, FLNA, RTL9, KCNE5, TLR7, RS1, HEPH, MAGEB2, VCX, TEX13C, CHIC1, MAGIX, WWC3, TFDP3, KLF8, RTL4, C1GALT1C1, KLHL34, ELF4, NXF2B, GAGE12C, OPN1MW3, SSX5, CBLL2, MAGED1, CT47A2, ZNF75D, NUDT11, MAGEB17, GDPD2, SPIN2B, ZBTB33, SYTL5, SPRY3, MAP3K15, UBE2NL, TEX13A, SSX7, TAF1, ARSD, TMEM35A, CHST7, MAGEA2, CLDN34, RTL5, GLA, MBNL3, ABCB7, GABRQ, ATP11C, CT47A6, RAP2C, MSL3, SRPX2, FRMD7, XAGE1A, CT47A1, LAGE3, SLC16A2, APOOL, SOWAHD, ETDC, ARMCX4, NR0B1, TIMM8A, CSAG1, TCEAL1, LHFPL1, FAM3A, CT47A9, DLG3, ETDB, TRAPPC2, TCEAL7, DCAF8L1, CRLF2, PRKX, HDAC8, ZNF275, BEX1, NHSL2, RHOXF2, GDI1, NCBP2L, USP27X, S100G, CT47A4, MAP7D2, YY2, L1CAM, SRPK3, VCX2, UBE2A, DMRTC1, OPN1LW, RAB9A, CT47A10, PAGE2B, PCDH19, SLC9A7, ARX, SLC25A43, PABPC1L2B, SOX3, AMELX, TSC22D3, ASB9, APEX2, MCTS1, PRDX4, MCF2, ZMYM3, PHF6, GAB3, SLC38A5, GAGE12G, PORCN, ARMCX5, INTS6L, CT45A6, RTL3, SSX4, MTM1, CNGA2, USP11, PGRMC1, POU3F4, MTCP1, ZBED1, UPRT, FAM47C, GSPT2, FGF16, PIGA, MED12, TKTL1, CCNB3, STARD8, ITM2A, ATP7A, FMR1, PJA1, TBC1D25, TGIF2LX, CA5B, UTP14A, OPN1MW, CENPVL3, BCORL1, MPP1, WDR13, CLCN5, BRS3, ATP6AP1, OTUD5, STAG2, EDA, TMSB4X, PRRG1, CHM, PIN4, TMLHE, OTUD6A, AMOT, XKRX, ESX1, ERAS, NUP62CL, ARR3, NHS, ZNF157, OPHN1, MXRA5, PPEF1, PAGE5, FGF13, STS, IL3RA, MTMR1, CLDN2, FAM156B, SLITRK2, EOLA2, RAB9B, PNMA6A, GUCY2F, ARL13A, PFKFB1, HUWE1, MAGEC2, DGKK, CCDC120, CSAG2, DCX, RPL36A, MSN, MAGEA4, P2RY8, KIF4A, ZNF674, SPACA5B, ZMAT1, UBA1, PLAC1, HSFX1, RTL8C, PDHA1, AWAT1, VSIG1, GAGE12J, GRPR, KDM6A, CTPS2, MAOB, BTK, SH3KBP1, ZNF182, TBL1X, TAF7L, CDX4, FAM236C, CT45A3, ZC3H12B, AWAT2, WDR45, ZFX, PAGE2, GNL3L, PPP2R3B, GABRE, ZNF630, DYNLT3, CAPN6, CITED1, MAP7D3, HCFC1, MAGT1, DHRSX, IRAK1, CD99L2, PAGE1, UBL4A, CT47A8, F9, CASK, NAP1L3, ABCD1, RTL8A, MAGEB5, FAM133A, DMRTC1B, TEX13B, NLGN4X, EDA2R, CT45A5, ATG4A, SHOX, SLITRK4, ZFP92, KRABD4, MAGEC1, MAGEA2B, CD40LG, ASB12, PRICKLE3, MORC4, MAGED2, FAAH2, H2BW2, TMSB15A, COL4A5, RAB41, CLTRN, MTMR8, HTR2C, FAM50A, ARMCX3, UPF3B, RPS4X, OCRL, FRMPD4, RPGR, SPANXN4, ARSH, PGAM4, CCDC160, CXorf49, CXorf51A, ASMT
Column: 41467_2022_34264_MOESM6_ESM.xlsx-S3ab-Supplementary_Figure_3ab

Paper: PMC9630267 (part 1 of 3)
